Gene lists read by software from the paper's tables and supplementary files (Rummagene). Names were converted to human gene symbols, whatever the organism studied; row order is not kept.

Genes (55): ACTR3B ANLN AR BAG1 BCL2 BIRC5 BLVRA CCNB1 CCNE1 CD274 CD4 CD8A CDC20 CDC6 CDH3 CENPF CEP55 CXXC5 EGFR ERBB2 ESR1 EXO1 FGFR4 FOXA1 FOXC1 GPR160 GRB7 KIF2C KRT14 KRT17 KRT5 MAPT MDM2 MELK MIA MKI67 MLPH MMP11 MYBL2 MYC NAT1 NDC80 NUF2 ORC6 PDCD1 PGR PHGDH PTTG1 RRM2 SFRP1 SLC39A6 TMEM45B TYMS UBE2C UBE2T
Column: mmc1.docx-5-LumA_NACT; mmc1.docx-5-LumB_NACT; mmc1.docx-5-LumA_NET; mmc1.docx-5-LumB_NET

Genes (67): ACTR3B ANLN AR BAG1 BCL2 BIRC5 BLVRA BRCA1 CCNB1 CCND1 CCNE1 CD19 CD274 CD3G CD4 CD68 CD84 CD86 CD8A CDC20 CDC6 CDH3 CENPF CEP55 CXCL8 CXXC5 EGFR ERBB2 ERBB3 ERBB4 ESR1 EXO1 FGFR1 FGFR2 FGFR4 FOXA1 FOXC1 GPR160 GRB7 KIF2C KRT14 KRT17 KRT5 MAPT MDM2 MELK MIA MKI67 MLPH MMP11 MYBL2 MYC NAT1 NDC80 NUF2 ORC6 PDCD1 PGR PHGDH PTTG1 RRM2 SFRP1 SLC39A6 TMEM45B TYMS UBE2C UBE2T
Column: mmc1.docx-6-Gene_ID

Paper: PMC11635665
